Paper: PMC11829764
Gene lists read by software from the paper's tables and supplementary files (Rummagene). Names were converted to human gene symbols, whatever the organism studied; row order is not kept.

Column: develop-152-202703-TableS2.xlsx-DEGs_mCherry_pos_vs_mCherry_neg-Supplementary_Table_2_DEGs_mCherry_pos_vs_mCherry_neg
Genes (1407): ABCA1, ABCA10, ABCA12, ABCA6, ABCA8, ABCB11, ABCG2, ABCG4, ABHD14A, ABHD4, ABI3BP, ACADL, ACHE, ACOX2, ACSBG1, ACSS3, ACTG2, ACTN3, ACVR2A, ADAM11, ADAM12, ADAM33, ADAMTS1, ADAMTS12, ADAMTS16, ADAMTS2, ADAMTS4, ADAMTSL3, ADCYAP1, ADGRA1, ADGRA2, ADGRD1, ADGRE2, ADGRG4, ADH1B, ADH1C, ADHFE1, ADRA1B, ADRA1D, ADRA2A, ADRB2, AGT, AGTR2, AHR, AHRR, AIF1, AKAP12, AKAP4, AKNAD1, AKR1B1, ALCAM, ALDH1A2, ALDH1A3, AMPD3, ANGPT1, ANGPT2, ANGPTL1, ANGPTL4, ANKH, ANKRD29, ANKRD42, ANKRD53, ANO1, ANO3, ANO5, ANPEP, ANXA4, APOA1, APOBEC3B, APOBEC3C, APOBEC3F, APOBEC3G, APOC2, APOD, APOE, APOL3, APOL6, AQP1, ARAP3, ARHGAP22, ARHGAP26, ARHGAP31, ARHGAP4, ARHGDIB, ARHGDIG, ARHGEF25, ARHGEF26, ARHGEF28, ARHGEF40, ARHGEF5, ARMC3, ARPC1B, ARSL, ART5, ASB2, ASCL1, ASIC1, ASIC2, ASIC4, ASPN, ASS1, ASTN2, ATOH8, ATP10D, ATP1A2, ATP1B1, ATP1B2, ATP8A2, ATRNL1, B2M, B4GALNT3, BAALC, BACE2, BAIAP3, BARX2, BCAN, BCL11B, BDKRB1, BDKRB2, BEND6, BEST1, BGN, BHLHE40, BHLHE41, BICC1, BMP2, BMP5, BMP6, BMPER, BOC, BTBD19, BTN3A2, BTN3A3, BTNL9, C10orf105, C11orf87, C16orf89, C19orf38, C1QL1, C1QL4, C1QTNF6, C1R, C1RL, C1S, C1orf54, C2CD4B, C3, C4B, C4BPA, C4BPB, C5orf58, C6, C7, C8orf34, CA10, CA3, CA8, CACNA1C, CACNA2D4, CACNG3, CADM1, CALB1, CALCRL, CAMK1, CAMK1G, CARD10, CARD16, CARTPT, CASP4, CASP8, CASQ2, CASTOR1, CAVIN3, CBLN1, CBLN2, CBLN4, CCBE1, CCDC169, CCDC60, CCDC9B, CCIN, CCL2, CCL20, CCL7, CD22, CD248, CD34, CD36, CD4, CD47, CD69, CD82, CDA, CDC25B, CDC42EP5, CDCA7, CDH6, CDH7, CDH9, CDKN2C, CELA2B, CELF2, CEMIP, CENPV, CFAP107, CFAP126, CFAP47, CFAP52, CFAP61, CFAP70, CFB, CFC1B, CFI, CHAT, CHGB, CHMP4C, CHRM2, CHRNA5, CHRNA6, CHRNB1, CHRNB3, CHST9, CHSY3, CILP, CIMAP1B, CIMAP1C, CISH, CITED1, CKM, CKMT1A, CKMT1B, CLCF1, CLDN1, CLDN11, CLDN16, CLEC11A, CLEC14A, CLEC1A, CLEC2B, CLEC3A, CLIC2, CLU, CMPK2, CMTM5, CNGA3, CNN1, CNTNAP1, COL11A2, COL12A1, COL14A1, COL15A1, COL16A1, COL1A1, COL1A2, COL20A1, COL22A1, COL23A1, COL25A1, COL27A1, COL28A1, COL3A1, COL4A1, COL4A5, COL4A6, COL5A1, COL5A2, COL5A3, COL6A1, COL6A2, COL6A3, COL8A1, COL9A3, COLEC12, COLQ, COPZ2, CORIN, CORO2B, CPE, CPED1, CPM, CPNE8, CPO, CPT1A, CPXM2, CPZ, CRABP1, CRABP2, CRACR2B, CREB3L1, CRIP1, CRISPLD1, CRLF1, CRYAA, CRYAB, CRYL1, CRYM, CSDE1, CSF1, CSRNP1, CSRP1, CTAGE4, CTRC, CTSA, CTSB, CTSC, CTSH, CTSK, CTSL, CTSO, CXCL10, CXCL12, CXCL13, CXCL2, CXCR4, CYBA, CYBRD1, CYP1A1, CYP1B1, CYP21A2, CYP26B1, CYP27A1, CYP2J2, CYP3A5, CYP4V2, CYP4X1, CYP4Z1, CYP7B1, CYSTM1, CYYR1, DAAM2, DAB2, DAPP1, DBX1, DCHS2, DCN, DEF6, DENND2B, DENND2C, DES, DGKA, DGKB, DHX58, DIABLO, DIO3, DISP1, DKK1, DKK2, DKK3, DLK1, DLL1, DLL3, DLX2, DMRTC1B, DNAI3, DNAJC22, DNASE2, DOCK10, DOCK5, DOK1, DPT, DPYD, DSCAML1, DUSP15, DUSP2, DUSP5, DYNLT4, DYSF, EBF2, ECHDC2, ECM1, ECM2, EDAR, EDN3, EDNRA, EFCAB13, EFHC2, EFHD2, EFNB3, EGFL6, EGFL8, EGFLAM, EGR2, EGR3, ELK3, ELN, EMB, EMILIN2, EMILIN3, EML3, EMP1, EMP2, ENG, ENPP1, ENPP2, ENPP6, ENTPD1, EPAS1, EPB41L3, EPB41L4A, EPCIP, EPHA3, EPS8, EPSTI1, ERAP2, ERBB2, ERVV-1, ESYT3, ETS1, ETV3, EXOC3L1, EXOC3L2, EXTL1, EYA1, EYA2, F13A1, F2RL2, FABP3, FAM163A, FAM20A, FAM43B, FAM47E, FAM78B, FAP, FBLN1, FBLN5, FBN1, FBXO32, FCGRT, FCRLA, FES, FGD3, FGD5, FGF1, FGF16, FGF5, FGF6, FGF7, FGF9, FGFR4, FGL2, FHDC1, FHL5, FIBIN, FKBP1B, FLRT2, FLT3LG, FLVCR2, FMO5, FMOD, FNDC1, FNDC4, FOLH1, FOS, FOSB, FOXC1, FOXD1, FOXJ1, FOXP2, FRMD6, FRMPD1, FST, FSTL3, FUCA1, FUT1, FXYD5, FYB2, FZD8, GABBR2, GABRA2, GABRB1, GAD2, GADD45B, GADL1, GALK2, GALNT5, GALNT7, GAP43, GARNL3, GAS2L3, GAS7, GASK1A, GASK1B, GATA6, GATM, GBGT1, GBP4, GBX1, GC, GDA, GDF10, GDF15, GDF5, GDF7, GDPD5, GEM, GFPT2, GFRA3, GGT5, GIMAP2, GJC3, GLDC, GLIPR1, GLIS3, GLMP, GLUD2, GLYAT, GNA14, GNAL, GNAT3, GNG11, GNG12, GNG3, GPC4, GPC6, GPNMB, GPR119, GPR158, GPR39, GPR63, GPRC5A, GPX3, GPX8, GRAMD2A, GRAMD2B, GREB1L, GRHL3, GRIK4, GRIN2C, GSC, GSG1L, GSN, H1-5, H2BC12, HAPLN1, HAS1, HAS2, HBE1, HCAR1, HCLS1, HCN1, HERC5, HERC6, HES6, HEXB, HEY1, HEY2, HEYL, HFE, HGF, HKDC1, HLA-A, HLA-C, HLA-DOA, HLA-DPA1, HLA-E, HMCN1, HMGA1, HMGCLL1, HMOX1, HMX3, HNMT, HR, HRK, HS3ST2, HS3ST3A1, HS3ST4, HS6ST3, HSPA12A, HSPA12B, HSPA1B, HSPB6, HSPB7, HTR1D, HTR2A, HTR2B, HTRA1, HVCN1, ICA1L, ICAM1, ICAM2, IER3, IFI16, IFI27L2, IFI6, IFIH1, IFIT2, IFIT3, IFITM1, IFITM2, IFITM3, IGF1, IGFBP4, IGFBP6, IGFBP7, IGSF10, IGSF5, IGSF9B, IKBKE, IL11RA, IL17RC, IL27RA, IL6ST, IL7R, IMPA2, INF2, INHBA, INKA1, INKA2, INMT, INSRR, INSYN2B, IQCJ, IQGAP2, IQSEC2, IRF1, IRF5, IRF6, IRF7, IRF8, IRX2, IRX3, IRX5, IRX6, ISG15, ISL2, ISLR, ITGA10, ITGA11, ITGA4, ITGA5, ITGA6, ITGA7, ITGA8, ITGAV, ITGB2, ITGB3, ITGB4, ITGB5, ITIH2, ITIH5, ITM2A, ITM2C, ITPKC, ITPR1, ITPR3, JCAD, JHY, JSRP1, JUNB, KASH5, KCNA1, KCNA2, KCNA6, KCNE4, KCNF1, KCNH1, KCNIP1, KCNJ8, KCNK1, KCNK15, KCNK4, KCNQ4, KCNS1, KCNV1, KCP, KCTD12, KCTD8, KDELR3, KERA, KHDRBS2, KHDRBS3, KIAA0040, KIAA0408, KIAA1755, KIF19, KIRREL2, KISS1, KITLG, KLHL1, KLHL14, KLHL4, KLHL41, KLK1, KLRC3, KLRC4, KREMEN1, KRT222, KRT39, KRT81, KY, L1TD1, LACC1, LAMA4, LAMB2, LAMC3, LAMP2, LASP1NB, LBX1, LCP1, LDB2, LEF1, LEFTY1, LFNG, LGALS3, LGALS3BP, LGI1, LHFPL2, LHFPL5, LHX1, LHX5, LIN28B, LIX1, LMX1A, LOC728392, LONRF3, LOX, LOXL2, LOXL3, LOXL4, LPCAT2, LRMDA, LRP10, LRR1, LRRC17, LRRC55, LRRC71, LRRC8C, LRRK1, LRRK2, LRRN4, LRRN4CL, LSAMP, LTBP2, LTBR, LUM, LURAP1, LXN, LY6E, LY6H, LYSMD2, MAG, MAL, MALL, MAMDC2, MAML2, MAMLD1, MAMSTR, MAN1A1, MAP1LC3C, MAP3K1, MAP3K5, MAP7, MAPK15, MBOAT1, MCF2L2, MCTP2, MCUB, MEGF6, MEIS1, MERTK, MET, METTL24, MFAP2, MFAP3L, MFGE8, MFNG, MFSD2A, MGP, MICAL1, MICOS13, MID1, MID2, MINAR1, MIXL1, MMP14, MMP15, MMP17, MMP2, MMP7, MMRN1, MOCOS, MOK, MORN5, MOXD1, MPP1, MPPED2, MR1, MRC2, MRGPRE, MS4A8, MSC, MSTN, MSX1, MT2A, MTHFD2L, MUSK, MX1, MXRA5, MXRA8, MYBL1, MYBPC2, MYCL, MYF6, MYH13, MYH7, MYH8, MYL3, MYO18B, MYO5C, MYO7A, MYOD1, MYOF, MYOG, MYOM1, MYOZ1, MYOZ3, NAALADL2, NALCN, NAV3, NCEH1, NCKAP1L, NCOA1, NCOA7, NDP, NDST3, NECAB2, NECTIN1, NEFL, NEFM, NEK6, NELL1, NET1, NEURL3, NEUROD4, NEUROD6, NFIA, NFIC, NFIX, NGF, NHERF1, NHSL2, NIBAN1, NID1, NID2, NINJ2, NIPAL2, NME8, NMI, NNAT, NOS3, NOTUM, NPPA, NPY, NPY2R, NQO1, NR1H3, NR2F1, NR4A1, NR4A2, NR4A3, NR5A2, NRIP2, NRN1, NT5E, NTM, NTRK1, NTRK3, NTS, NUDT18, NUPR1, NWD2, NXNL2, NXPH2, OAF, OAS1, OAS3, OCEL1, ODC1, OGN, OLFM1, OLFML1, OLFML3, OMD, ONECUT2, ONECUT3, OR10AD1, OR2A1, OR2A14, OR2W3, OR51T1, OSMR, OSR1, OSTF1, OTOR, OVCH1, P2RX3, PAGE4, PAK6, PALD1, PALM, PAMR1, PAPLN, PAPPA, PAPPA2, PAX1, PAX2, PAX7, PAX8, PAX9, PCDH12, PCDH20, PCDH8, PCDHA2, PCDHA6, PCDHAC1, PCDHAC2, PCK1, PCOLCE, PCP4, PCSK1, PDE1A, PDE2A, PDE7B, PDGFC, PDGFRA, PDGFRB, PDGFRL, PDK4, PDLIM3, PEAR1, PENK, PGA4, PGA5, PGCKA1, PHEX, PHLDB1, PHOX2A, PI15, PI16, PID1, PIEZO1, PIEZO2, PIK3IP1, PIP5K1B, PIRT, PITX2, PITX3, PLA2G4A, PLAAT3, PLAAT4, PLAC9, PLAT, PLCB2, PLD4, PLEC, PLEKHA4, PLEKHB1, PLP1, PLP2, PLPP1, PLPP3, PLPPR5, PLSCR1, PLSCR4, PLTP, PLXDC2, PLXNA2, PLXNB3, PLXNC1, PMEPA1, PODN, PODXL, POLQ, POPDC3, POSTN, POU3F3, POU4F3, PPARGC1A, PPIC, PPP1R17, PPP1R1B, PPP1R1C, PPP2R2B, PRAC1, PRAME, PRDM1, PRDM12, PRDM13, PRDM6, PRDM8, PRELP, PREX1, PRICKLE2, PRIMA1, PRKCD, PRKCE, PRL, PRNP, PROCR, PROKR2, PROS1, PROX1, PRPH, PRR29, PRRG3, PRRX1, PRSS12, PRSS23, PRSS35, PSMB8, PSMB9, PTCH2, PTGDR2, PTGES, PTGIR, PTGS1, PTGS2, PTH1R, PTPN21, PTPRJ, PTPRQ, PTPRR, PTX3, PXDC1, PYCARD, PYGM, RAB20, RAB38, RAB3B, RAB3IL1, RAC2, RAMP1, RAMP2, RAPGEF3, RAPSN, RARG, RARRES2, RASD1, RASGEF1C, RASIP1, RASL12, RASSF3, RASSF6, RASSF9, RBM20, RBM24, RBM47, RBP4, RBPMS, RCAN2, RCAN3, RCN3, RCVRN, RDH10, RELL1, RELN, RENBP, RERG, RETREG1, RFTN2, RFX4, RGCC, RGR, RGS11, RGS7BP, RGS8, RHBDF1, RHOC, RHOJ, RHOU, RIGI, RIPOR2, RIPOR3, RIPPLY3, RNF113B, RNF144B, RNF207, RNF220, ROBO3, ROR1, ROR2, RPH3A, RPS7, RRAS, RRAS2, RSPH1, RSPO2, RSPO3, RTL1, RTN1, RTP4, RUBCNL, RXFP2, RXRG, RYR1, RYR2, RYR3, S100A10, S100A16, S100A2, S1PR3, SALL3, SALL4, SAMD11, SAMD5, SAMD9, SAMHD1, SASH1, SAT1, SCARA3, SCARA5, SCG2, SCHIP1, SCML4, SCN10A, SCN11A, SCN2B, SCN4B, SCN9A, SCPEP1, SDSL, SEC14L2, SEC14L5, SELENOP, SELL, SEMA3C, SEMA3G, SEMA6B, SEMA6D, SERHL2, SERPINA3, SERPINA5, SERPINE1, SERPINE2, SERPINE3, SERPING1, SERTAD1, SERTM1, SFRP1, SFRP2, SFRP4, SFXN3, SGCA, SGCG, SGK3, SH3D19, SH3PXD2A, SHC4, SHD, SHFL, SHISA4, SHISA9, SHISAL2A, SHOX2, SHROOM1, SHROOM4, SIAH3, SIM2, SIPA1, SKP2, SLC15A2, SLC15A3, SLC16A10, SLC16A12, SLC16A4, SLC16A5, SLC17A6, SLC17A7, SLC17A8, SLC18A3, SLC22A31, SLC22A6, SLC29A1, SLC29A2, SLC2A10, SLC2A3, SLC30A10, SLC32A1, SLC35F1, SLC38A3, SLC38A5, SLC39A8, SLC40A1, SLC6A13, SLC6A17, SLC6A19, SLC6A5, SLC7A8, SLC9A9, SLCO2A1, SLF2, SLFN12, SLFN13, SLIT3, SMIM1, SMIM3, SMIM43, SMIM5, SMOC2, SNCA, SNCG, SNED1, SNTG2, SOCS2, SOCS3, SOD3, SORBS3, SORCS1, SORCS3, SOX8, SP100, SP110, SPAG1, SPARCL1, SPATA31C2, SPATA6, SPATS2L, SPEF2, SPIN2A, SPON1, SPTLC3, SQOR, SRPX, SRPX2, SSPN, ST8SIA3, ST8SIA5, ST8SIA6, STAC, STAC3, STAMBPL1, STAR, STARD8, STAT6, STING1, STK10, STK26, STPG1, STRA6, STX11, SULF1, SULT1E1, SUSD4, SV2B, SVIP, SYBU, SYK, SYNE3, SYNM, SYNPO, SYPL2, SYT10, SYT13, SYT9, SYTL3, TAC1, TACC2, TACR3, TAF4B, TAFA1, TAFA2, TAFA3, TAGLN, TAP1, TBX1, TBX3, TCIRG1, TCN2, TDRD7, TEK, TENT5A, TFPI, TGFA, TGFB1, TGFB1I1, TGFBI, TGFBR3, TGM2, THBS1, THBS2, THEMIS2, THSD4, THY1, TIE1, TIMP1, TIMP3, TIMP4, TINAGL1, TJP1, TLCD2, TLL2, TM4SF1, TMC6, TMCO4, TMEM100, TMEM132C, TMEM132E, TMEM176A, TMEM176B, TMEM182, TMEM204, TMEM221, TMEM229B, TMEM255A, TMEM273, TMEM71, TMEM72, TMEM92, TMOD1, TMPRSS7, TMTC1, TNFAIP2, TNFAIP3, TNFAIP6, TNFAIP8, TNFRSF11B, TNFRSF14, TNFRSF1A, TNFRSF1B, TNFSF10, TNFSF12, TNN, TNNC1, TNR, TNS2, TOX2, TOX3, TP63, TPD52, TPM1, TPP1, TPPP3, TRABD2B, TRAF1, TRH, TRIL, TRIM38, TRIM43, TRIM47, TRIM72, TRMT10A, TRNP1, TRPC6, TRPM2, TRPV1, TRPV2, TRPV3, TRPV4, TSPAN12, TSPAN2, TSPAN33, TTC39A, TUBA4A, TVP23A, TWIST1, TYMP, UAP1L1, UBA7, UBD, UCN3, UCP2, UCP3, VAMP1, VANGL1, VASN, VAT1L, VCAM1, VCAN, VGF, VGLL3, VWA3A, VWA5A, VWC2, WDR38, WDR49, WDR72, WDR93, WFDC1, WFIKKN2, WIF1, WLS, WNT1, WNT10B, WNT4, WNT5A, WSCD1, WSCD2, WWTR1, XKR4, YPEL2, ZBTB18, ZBTB46, ZBTB7C, ZC3H12B, ZC3HAV1, ZDHHC14, ZFP36, ZFP42, ZIC2, ZIC5, ZMYND12, ZNF436, ZNF487, ZNF488, ZNF556, ZNF668, ZNF695
